Source: Rummagene, which extracts columns of genes from supplementary tables. Genes are given as human symbols even where the study used another organism, and not in the table's order.

Genes (41): SLC5A2 CPT1A GANAB RXRG IGF1R AMY2A ABCC8 ABCA1 GANC GLP1R SI PPARG ABCC9 SLC29A1 MGAM DPP4 ETFDH CPE RXRB IGFBP7 RXRA PPARD INS KCNJ8 PPARA LRP2 PRKAB1 CFTR ABCB11 GAA VEGFA SERPINE1 GPD1 KCNJ11 INSR GSTP1 KCNJ1 ESRRG SLC5A1 ESRRA TRPM4
Column: mmc2.xlsx-Table_S2-Unnamed_1; mmc2.xlsx-Table_S13-Unnamed_1

Genes (11): GPD1 INS SLC5A2 RXRB ABCB11 KCNJ1 SLC5A1 GANC GLP1R PPARG CPT1A
Column: mmc2.xlsx-Table_S6-Unnamed_1

Genes (35): ABCC8 CPT1A RXRA KCNJ11 MGAM KCNJ1 ABCA1 INSR AMY2A GPD1 ESRRA ABCC9 RXRG GANC ETFDH PPARA PPARD SERPINE1 DPP4 LRP2 GAA CPE GSTP1 PPARG GLP1R RXRB SLC29A1 SLC5A2 IGF1R PRKAB1 IGFBP7 TRPM4 GANAB CFTR VEGFA
Column: mmc2.xlsx-Table_S10-Unnamed_1; mmc2.xlsx-Table_S10-Unnamed_4

Genes (26): INSR SLC29A1 GAA IGF1R IGFBP7 KCNJ11 SLC5A2 DPP4 MGAM GANC SERPINE1 PPARD GLP1R PRKAB1 PPARA VEGFA TRPM4 GSTP1 PPARG ABCA1 CPT1A RXRA GANAB RXRB ESRRA ETFDH
Column: mmc2.xlsx-Table_S11-Table_11_Results_of_colocalization; mmc2.xlsx-Table_S12-Table_12_Results_of_multi-trait_colocalization

Paper: PMC11378937
